Paper: PMC7765936
Gene lists read by software from the paper's tables and supplementary files (Rummagene). Names were converted to human gene symbols, whatever the organism studied; row order is not kept.

Column: cancers-12-03824.nxml--PRR_Receptors
Caption: such as radiation and chemotherapy, in order to promote long-term tumour eradication (summarised in **Table 1**)  Intratumoural PRR agonists and effective treatment combinations in a preclinical settingTLR1TLR2TLR2TLR3RIG-ITLR3TLR4TLR7TLR8TLR9RIG-ISTING
Genes (8): RIGI, STING1, TLR1, TLR2, TLR3, TLR4, TLR7, TLR9
